Paper: PMC11668890
Source: Rummagene, which extracts columns of genes from supplementary tables. Genes are given as human symbols even where the study used another organism, and not in the table's order.

Column: 42003_2024_7416_MOESM4_ESM.xlsx-Data_S1-figure_3panel_A; 42003_2024_7416_MOESM4_ESM.xlsx-Data_S5-Unnamed_2
Genes (58): PABPC4 SHROOM1 CAND2 GM2A RAD50 RDH14 LMBRD2 TMEM259 HPCAL4 FBLN2 NANOS1 PPIE SFXN4 BMP8A RGS10 UTP15 SLC22A4 NDUFS5 KIF3A ABCA7 YIPF5 IL7R ARHGAP45 ASCL5 MACF1 PNPT1 CNN2 SEPTIN8 CDC42SE2 GRIN3B TMEM171 HLX ANXA6 SLC36A1 NDST1 POLR2E SHISA4 MCMBP MIDN GDF9 IRF1 ARHGEF28 SLC22A5 AFF4 PHLDA3 BAG3 CCNI2 ACSL6 MTARC1 MASP1 LGR6 WDR18 P4HA2 SBNO2 STK11 SPEF2 RAPGEF6 GRK5

Column: 42003_2024_7416_MOESM4_ESM.xlsx-Data_S5-Table_S5
Genes (59): AFF4 YIPF5 CCNI2 WDR18 MASP1 PABPC4 ABCA7 ASCL5 RAD50 GRIN3B HLX ACSL6 NDUFS5 MTARC1 GRK5 ANXA6 SHROOM1 STK11 ARHGEF28 RAPGEF6 ARHGAP45 CAND2 TMEM259 KIF3A SHISA4 PPIE RDH14 MIDN TMEM171 GM2A FBLN2 POLR2E RGS10 NANOS1 CDC42SE2 MCMBP BMP8A SPEF2 MACF1 GDF9 LGR6 HPCAL4 SLC22A4 IL7R IRF1 CFAP36 SLC36A1 SEPTIN8 NDST1 SLC22A5 CNN2 SFXN4 LMBRD2 UTP15 BAG3 PHLDA3 P4HA2 SBNO2 PNPT1

Column: 42003_2024_7416_MOESM4_ESM.xlsx-Data_S7-Table_S7; 42003_2024_7416_MOESM4_ESM.xlsx-Data_S7-Unnamed_2
Genes (5): GPX4 GM2A AFF4 WDR18 CDC42SE2

Column: 42003_2024_7416_MOESM4_ESM.xlsx-Data_S9-Table_S9
Genes (14): GRK5 RAD50 GM2A GRIN3B NDST1 IL7R ARHGEF28 NDUFS5 RDH14 P4HA2 SLC36A1 SLC22A5 STK11 SLC22A4
